Paper: PMC6097527
Gene lists read by software from the paper's tables and supplementary files (Rummagene). Names were converted to human gene symbols, whatever the organism studied; row order is not kept.

Column: v1.xml-Table_1-Subject_ID
Genes (19): FAU HTR1E PSMD1 RPS13 RPS15 RPS16 RPS17 RPS18 RPS19 RPS20 RPS21 RPS23 RPS24 RPS25 RPS26 RPS27 RPS28 RPS29 RPS5
